Gene lists read by software from the paper's tables and supplementary files (Rummagene). Names were converted to human gene symbols, whatever the organism studied; row order is not kept.

Genes (21): TSC2, KEAP1, FGF3, CDKN2A, MCL1, PTEN, FGF4, TP53, SOAT1, NFE2L2, CCND1, MYC, VEGFA, CTNNB1, CDKN2B, ARID1A, FGF19, BAP1, TERT, RB1, LYN
Column: mmc1.docx-10-Unnamed_0

Genes (295): RET, KDM6A, SMARCA4, U2AF1, BARD1, EZH2, PAX5, TENT5C, SOCS1, MDM2, ETV5, CREBBP, CDK12, PPP2R1A, PRDM1, CDK4, ERBB3, TP53, EGFR, NTRK1, SMARCB1, TSC1, CHEK1, MERTK, CCND1, APC, NKX2-1, CDK8, CDKN2A, FGF10, SMAD2, MSH6, SETD2, TERT, MAP3K13, BTG1, PDK1, PPARG, SPEN, RAF1, PARP3, TNFRSF14, ZNF703, KDM5C, ERBB2, TMPRSS2, MEN1, PRKCI, GSK3B, TSC2, KDM5A, ROS1, ERRFI1, MKNK1, LYN, BCL6, BAP1, PDGFRB, EPHB1, IRF2, FLT1, RAD51B, KRAS, KMT2D, SNCAIP, MEF2B, SOX9, FGFR1, CRKL, JUN, BCL2, PBRM1, GATA4, EP300, CDH1, GRM3, MET, SRC, ATM, SMO, SDHD, MST1R, PMS2, ASXL1, NFKBIA, MAP2K1, FLCN, ATR, CBFB, LTK, ZNF217, MSH2, RBM10, BCOR, CDC73, CSF1R, JAK2, AMER1, DIS3, GATA6, NF1, AR, PRKN, FANCA, BRCA1, TGFBR2, ERCC4, INPP4B, CASP8, RSPO2, CD79B, GNA11, ETV4, SYK, MAP2K2, MLH1, BCR, HNF1A, RAD51, TEK, CCNE1, PIK3C2B, RNF43, MCL1, NTRK3, KEAP1, FGF14, RAD51D, MYC, ABL1, CEBPA, CBL, SDHC, FUBP1, NPM1, IRF4, FH, JAK1, MYCL, PDGFRA, FAS, KEL, PIK3CB, SF3B1, ETV6, CUL3, PALB2, ALK, CHEK2, PARP2, NRAS, REL, SMAD4, TET2, STAG2, ARAF, AURKB, AXL, FOXL2, CCND2, VEGFA, PIK3R1, SOX2, RAC1, NOTCH2, PARP1, NOTCH3, CIC, EPHA3, FANCL, PIK3C2G, DDR1, CUL4A, SDHB, WT1, ARFRP1, FGF4, MAP2K4, IRS2, QKI, POLD1, AXIN1, TIPARP, MYB, BRCA2, GABRA6, FLT3, BCL2L1, KDR, XPO1, KLHL6, ERBB4, CDK6, JAK3, VHL, NFE2L2, FGF6, PIK3CA, MTOR, GID4, IGF1R, GNAS, IKBKE, BCL2L2, ARID1A, BCORL1, KIT, DDR2, ESR1, NOTCH1, EMSY, MRE11, RARA, STK11, NF2, IDH1, HRAS, CTCF, CDKN1A, FGFR4, H3-3A, HGF, HSD3B1, TBX3, CDKN2C, CTNNA1, SPOP, NTRK2, CTNNB1, CDKN2B, BTK, NBN, GNAQ, MYD88, SUFU, FGF19, AKT2, STAT3, KMT2A, RICTOR, IDH2, MED12, GATA3, MUTYH, CDKN1B, CCND3, FGFR3, RPTOR, DAXX, CYP17A1, FGFR2, BRD4, GNA13, CD79A, XRCC2, RB1, MAP3K1, FGF3, AKT1, PTEN, CARD11, MDM4, FGF12, EWSR1, ALOX12B, CD274, PTPN11, FBXW7, AURKA, FGF23, PTCH1, RAD54L, RAD52, MPL, MITF, PDCD1LG2, TNFAIP3, EPHB4, DOT1L, ACVR1B, POLE, BRAF, ATRX, AKT3, BRIP1, FANCC, DNMT3A, IKZF1, MYCN, PRKAR1A, FANCG, RAD51C, ERG, TYRO3, SDHA
Column: mmc2.xlsx-Gene_list-Unnamed_1

Genes (467): SETD2, KDM6A, KLF4, FANCC, RAPGEF1, PPP2R1A, WRN, PPP1CA, SPEN, SNW1, CHD8, TEAD2, SHC4, JAG1, BCOR, BRCA2, MET, FZD5, SHC3, AKT1S1, FGF4, PRKAR1A, MAP3K1, WT1, AKT2, APH1B, PAX5, HEY2, PDGFRB, PIK3R3, SFRP4, SHC1, WAS, RICTOR, NOTCH4, FZD9, MRE11, GRB2, PEBP1, KEAP1, MDM4, PDK1, SMAD4, MNT, RAD51B, BRAF, WNT6, PRDM1, CDKN1B, PIK3CA, ATRX, RASAL1, PTEN, WNT5A, BUB1B, MAML2, GATA1, NCSTN, ASXL1, JAK3, DLK1, ERBB4, NPRL2, SMAD2, IRS1, FRAT2, MAP2K2, NOTCH2, TAOK2, SRSF2, NTRK3, XPC, RASA1, IDH1, HDAC2, MAPK1, KRAS, MLXIPL, HDAC1, WNT16, DTX4, THBS2, HIPK2, RPS6KA3, MRAS, DTX2, STK3, JAK2, CCND3, PTPN14, CDK12, WNT2, FGFR3, SOST, BLM, MLXIP, RUNX1, WNT9B, STAG2, RASGRP1, GSK3B, CCND1, JAK1, HRAS, SOX9, KSR1, RB1, CREBBP, TAOK3, RASGRP3, ICMT, SHOC2, RIT1, CDH1, MSH6, PBRM1, XPA, CHEK1, NBN, TLE3, MYC, CTNNB1, HEYL, MYD88, E2F3, CDKN2C, MYCN, AMER1, SFPQ, TRAF7, CNTN1, MFAP2, FUBP1, MFNG, SPOP, MLX, ADAM17, TEAD1, SETBP1, SDHD, PHF6, SAP30, FGFR1, FBXW7, DNMT1, GNA11, CRB2, SMO, FZD4, MAX, DEPDC5, VHL, WNT8B, DAB2IP, EGFL7, NF1, STK11, CTBP1, WWTR1, CUL3, CHEK2, CNTN6, PLXNB1, WNT4, NCOR1, CRB3, RASAL2, SMARCA4, BARD1, U2AF1, CDK2, WNT7B, PTCH1, DLL1, GNAS, H3C2, MLH1, PIK3CB, HES3, PMS2, ERBB2, ABRAXAS1, LGR4, ARAF, CRB1, RPTOR, CDKN1A, ERCC2, IRS2, PTPN11, RASGRF2, TLE1, NPRL3, LGR5, NTRK1, DKK2, MSH2, MLST8, SKP1, CBL, LRP5, FANCE, AKT3, RAPGEF2, KDM5C, PMS1, BRIP1, NTRK2, MXD4, ALK, PSEN1, FLT3, FGF3, TSC1, KAT2B, TLE2, E2F1, RTEL1, DKK4, ARRDC1, AKT1, CARD11, LEF1, CYLD, SMAD3, CDC73, ATM, MED12, EGFR, SPRED2, MAP2K1, SDHB, FNTB, GATA2, FANCL, CBLC, WNT10B, DCHS2, NRARP, PIN1, ADAM10, NRAS, RAF1, PIK3R2, NOTCH1, MAML1, FLCN, ARHGAP35, KSR2, RPS6KB1, DLL3, RAD51, GATA3, HNF1A, MAPK3, EIF4EBP1, WWC1, GNAQ, WNT8A, RECQL4, FANCG, APH1A, RBPJ, INSRR, ACVR1B, RASGRP4, DTX1, FH, NDP, EXT2, DVL2, DKK1, FOXL2, LIMD1, TEAD4, KMT2D, JAG2, FAT1, RSPO1, WNT5B, DAXX, TCF7, SDHAF2, CCND2, RNF43, DTX3L, TLE4, FZD2, CASP8, ZNRF3, ERCC3, CBLB, HEY1, H3-3A, PALB2, RASA3, DEPTOR, TCF7L2, FZD7, CTBP2, WNT10A, WNT7A, CCNE1, FGFR4, INPP4B, FAT2, ATR, RHEB, FANCD2, CSNK1E, KIT, SOS2, ARID1B, RASA2, MOB1A, FHL1, EP300, RAC1, MYCL, SOCS1, RASGRP2, ERF, TAOK1, SCRIB, DVL1, DKK3, RASGRF1, FRAT1, AXIN1, ERBB3, MXD3, HMCN1, SBDS, FANCF, WNT11, PHOX2B, FGF19, BMPR1A, PIK3R1, WNT3A, BAP1, ERCC1, ITCH, INSR, TGFBR2, SOS1, AXIN2, FZD6, RFNG, CDKN2B, MAPKAP1, WTIP, ERCC5, RBX1, NUMBL, GPC3, MEN1, NPM1, WNT1, NFE2L2, CHD4, CSNK1D, FANCA, TSC2, KDM5A, NONO, SFRP1, CDK6, TCF7L1, LRP6, ARID2, NF2, CUL1, DCHS1, TGFBR1, NUMB, RAD50, RPS6, SAV1, TNFAIP3, DNMT3A, CSF1R, MDM2, ERCC4, RAD51C, FZD1, ERRFI1, FZD3, WIF1, HES1, SPRED3, DLL4, SMARCB1, ROS1, MAML3, IDH2, FGFR2, HES5, WNT9A, CDKN2A, LATS2, RASAL3, DICER1, CIC, TET2, KMT2C, FZD10, NCOR2, YAP1, LATS1, APC, HES4, SFRP2, ARID1A, BRCA1, MPL, TP53, MGA, TSHR, MXI1, TEAD3, FAT3, AR, LFNG, RMI2, EZH2, BCL2, PDGFRA, HES2, CEBPA, LLGL1, PORCN, SPRED1, FZD8, SFRP5, PSEN2, DTX3, EXT1, RCE1, FNTA, STK4, DNER, MXD1, RBPJL, ACVR2A, MUTYH, SHC2, PEA15, LZTR1, MFAP5, IGF1R, SF3B1, SUFU, MOB1B, RET, SDHC, MTOR, NOTCH3, B2M, FAT4, CDK4, DVL3, ABL1, PSENEN, CRLF2, AJUBA, LLGL2
Column: mmc3.xlsx-Pathways_gene_list-Unnamed_1

Genes (157): LYN, PIK3C2B, BRCA2, GATA6, RICTOR, FGF4, IDH2, TERT, GNAS, IDH1, RAD51B, ZNF217, MYC, CUL4A, EPHA3, H3-3A, MDM2, RBM10, GID4, AKT3, BRCA1, AURKA, STK11, FGF3, ERBB2, IRF2, CCND1, CDK6, CTCF, CD79A, BRAF, SDHD, CDKN2B, DAXX, RB1, NBN, TSC1, NOTCH3, IRS2, PRKCI, TNFRSF14, PTEN, SF3B1, CCNE1, TET2, ASXL1, MYD88, ARID1A, MSH6, KMT2D, CARD11, SMARCA4, U2AF1, CDKN1A, TSC2, RNF43, CDC73, MUTYH, KDM5A, ACVR1B, ERBB3, PIK3R1, FH, PRKN, CDKN2A, ROS1, TP53, ARFRP1, CRKL, ATM, CHEK1, SETD2, MCL1, NF2, RAF1, KEL, EGFR, RAD51C, CASP8, MAP2K4, ZNF703, VEGFA, PRKAR1A, FGF14, FLCN, CTNNB1, FANCC, MSH2, BAP1, MRE11, ERRFI1, DDR2, MET, KEAP1, FGF23, CD274, FGFR1, ATRX, PIK3CA, ERG, FGF10, PARP1, PBRM1, FBXW7, PDCD1LG2, FANCA, AMER1, EPHB4, CDKN1B, CBL, CREBBP, AKT2, MEN1, AXL, KRAS, SUFU, RAD54L, CHEK2, CDH1, CCND3, BCOR, NOTCH2, FGF19, CDK4, FAS, ALK, PTPN11, SMARCB1, SPEN, APC, MAP3K13, NTRK1, KDM6A, BRD4, ATR, BARD1, BRIP1, NOTCH1, BCL2L2, CDK12, SDHB, DNMT3A, RPTOR, NFE2L2, BCORL1, NF1, INPP4B, HGF, MDM4, ERBB4, NRAS, SMAD4, STAT3, JAK2, MAP2K2, FLT1, FGFR2
Column: mmc4.xlsx-Table_S10A-Table_S10A_Gene_frequency_and_95_CI_-_tissue_cohort; mmc4.xlsx-Table_S10B-Table_S10B_Detected_alterations_-_tissue_cohort

Genes (19): BAP1, TSC2, CDKN2A, FGF19, CTNNB1, CDKN2B, RB1, MYC, KEAP1, MCL1, VEGFA, LYN, TP53, FGF3, ARID1A, FGF4, NFE2L2, CCND1, PTEN
Column: mmc4.xlsx-Table_S10C-Table_S10C_Co-occurrence_analysis_results_among_genes_-_tissue_cohort

Genes (19): PTEN, NFE2L2, ARID1A, CTNNB1, KEAP1, TSC2, MCL1, FGF4, FGF3, RB1, BAP1, LYN, FGF19, CCND1, CDKN2A, MYC, TERT, TP53, CDKN2B
Column: mmc4.xlsx-Table_S10C-Unnamed_1

Genes (115): CDH1, BARD1, FGFR1, CDKN1B, SUFU, FGF4, NFE2L2, KDM5A, INPP4B, ASXL1, FGFR2, MAP2K2, MET, GNAS, FH, BRIP1, ATM, FBXW7, NOTCH2, PIK3CA, ATRX, TP53, CDK12, IDH2, FGF19, CARD11, BCOR, PTPN11, DNMT3A, TSC2, ARID1A, AMER1, SDHD, U2AF1, NF1, CHEK2, RB1, SPEN, FGF3, CTNNB1, PRKAR1A, MYC, DAXX, ERRFI1, CDKN1A, NF2, KMT2D, SMAD4, SMARCB1, CCND3, BRCA1, CCND1, NOTCH1, FANCA, RAD51C, SF3B1, RICTOR, AKT2, MSH6, MYD88, RAF1, CBL, ALK, STK11, MEN1, CDK6, CDK4, NOTCH3, MDM2, MUTYH, IDH1, PIK3R1, CDKN2A, JAK2, NBN, MRE11, MDM4, ERBB3, FANCC, RNF43, CDC73, KRAS, BRCA2, PTEN, AKT3, CCNE1, ATR, RPTOR, MSH2, KEAP1, NRAS, KDM6A, SDHB, CREBBP, BRAF, SMARCA4, FLCN, EGFR, CASP8, ACVR1B, H3-3A, ERBB2, ERBB4, CDKN2B, ROS1, BAP1, IRS2, PBRM1, TSC1, SETD2, RAD51B, CHEK1, TET2, NTRK1, APC
Column: mmc4.xlsx-Table_S10E-Unnamed_1

Genes (82): CDKN2A, NRAS, FGF19, DNMT3A, ARID1A, ERBB2, PIK3CA, CREBBP, CD274, MRE11, APC, KEAP1, TERT, FGF4, CDK6, SPEN, NOTCH3, NOTCH1, RAF1, CDKN1B, ATM, ASXL1, GNAS, CCND1, MSH6, EP300, PDGFRA, MAP3K13, MUTYH, NFE2L2, KMT2D, MAP3K1, FANCG, MAP2K2, EPHB1, CUL3, BCOR, RAD51B, GATA4, NF1, PTEN, IDH1, KDM6A, ATR, NOTCH2, EGFR, U2AF1, MSH2, TP53, MYCN, CDKN1A, TET2, TSC1, RB1, CBL, CTNNA1, STK11, MTOR, MYC, FGF3, MPL, KDR, CTCF, EPHB4, KIT, TSC2, RET, PRKCI, CHEK2, KDM5A, SF3B1, IRF2, CDK12, PBRM1, CASP8, CTNNB1, ERRFI1, LYN, BRCA2, RBM10, NTRK1, BRCA1
Column: mmc5.xlsx-Table_S12A-Table_S12A_Gene_frequency_and_95_CI_-_liquid_cohort; mmc5.xlsx-Table_S12B-Table_S12B_Detected_alterations_-_liquid_cohort

Genes (19): NFE2L2, TP53, BRCA2, PIK3CA, CDKN2A, TET2, GNAS, DNMT3A, MYC, ARID1A, ATM, CBL, CHEK2, CDK12, RB1, PTEN, TSC2, ASXL1, CTNNB1
Column: mmc5.xlsx-Table_S12C-Table_S12C_Co-occurrence_analysis_results_among_genes_-_liquid_cohort

Genes (19): TP53, CDKN2A, PTEN, ASXL1, NFE2L2, ATM, GNAS, ARID1A, MYC, CDK12, RB1, CHEK2, CBL, BRCA2, DNMT3A, PIK3CA, TERT, TET2, CTNNB1
Column: mmc5.xlsx-Table_S12C-Unnamed_1

Paper: PMC12607002
